Gene lists read by software from the paper's tables and supplementary files (Rummagene). Names were converted to human gene symbols, whatever the organism studied; row order is not kept.

Genes (124): IGFBP4 IGFBP2 CSF2RB GDF15 TNFRSF11B ANGPT1 TNFRSF10C CCL20 PIGF CSF1 FGF2 PLAU FAS IGFBP1 PAPPA IL6 BEX3 CCL8 EGF EDN1 BMP2 CXCL8 MIF VGF IQGAP2 SELPLG IL15 CST4 IGF1 IL1A HMGB1 GEM SPX ANGPTL4 TNFRSF1A CCL7 IL32 IGFBP6 CCL26 IL1B IGFBP7 CCL3L1 VEGFC NRG1 ESM1 TNF PTGES RPS6KA5 SCAMP4 MMP9 KITLG ICAM1 FGF7 CXCR2 CCL16 IL10 SERPINE1 EREG BMP6 IL13 EGFR FGF1 JUN C3 MMP1 VEGFA CCL13 IL7 MMP13 TNFRSF1B WNT2 MMP12 PGF CCL3 AXL CCL24 DKK1 PTGER2 CCL1 IGFBP3 CCL4 SERPINE2 IL18 MMP14 NAP1L4 CXCL3 CXCL16 PECAM1 MMP10 CXCL1 ETS2 HGF CXCL10 PLAUR MMP2 CTSB PLAT PTBP1 INHA CD55 MMP3 CTNNB1 SERPINB4 IL2 CSF2 AREG CD9 ICAM3 ANG LCP1 ITGA2 CCL5 TIMP2 WNT16 IGFBP5 ITPKA SPP1 GMFG CXCL12 SEMA3F TUBGCP2 CCL2 CXCL2 IL6ST
Column: mmc2.xlsx-Table_S1-ACVR1B

Genes (12): CXCL6 LAPTM5 CD53 IL10RA EGR1 NCKAP1L FCER1G CD48 RGS4 CD3D RNASE6 CSF1R
Column: mmc2.xlsx-Table_S2-Crosstalk

Paper: PMC10830875
